Paper: PMC13433833 (part 1 of 2)
Gene lists read by software from the paper's tables and supplementary files (Rummagene). Names were converted to human gene symbols, whatever the organism studied; row order is not kept.

Column: CAM4-15-e72028-s004.xlsx-Sheet1-Union_of_interna_land_external_CRISPR_Screen_positive_screening_genes
Genes (1879): A2ML1, A4GALT, AADACL2, AADACL3, AANAT, AASDH, ABAT, ABCA3, ABCA6, ABCB4, ABCC2, ABCC9, ABCD2, ABCG4, ABHD15, ABHD16B, ABHD3, ABHD5, ABHD8, ABL2, ABLIM1, ACACA, ACAD11, ACADS, ACBD6, ACER2, ACOT13, ACOT7, ACP1, ACSL5, ACSM1, ACSM3, ACSM6, ACTL10, ACTN2, ACVRL1, ADAM18, ADAM7, ADAM8, ADAMTS19, ADAMTS20, ADAMTS9, ADAMTSL1, ADARB2, ADCY6, ADCY8, ADCYAP1R1, ADGRB3, ADGRE1, ADGRF1, ADGRF4, ADGRG2, ADISSP, ADM, ADPRM, ADPRS, ADRA1A, ADRB3, AEBP2, AFG1L, AFG2B, AFMID, AGA, AGO1, AHR, AHSP, AIFM1, AIMP2, AK9, AKAP3, AKT1, ALAS2, ALDH9A1, ALKBH1, ALOX12, ALPK1, ALPL, ALX1, AMER1, AMER2, AMHR2, AMN1, AMT, ANGEL2, ANKIB1, ANKK1, ANKRD29, ANKRD30B, ANKRD34A, ANKS6, ANO10, ANO5, ANTXR2, AOAH, AP1G1, AP1S3, AP4M1, AP4S1, APBB1, APBB3, APLP1, APOA4, APOBEC3A, APOBEC3G, APOH, AQP4, ARAP1, ARGLU1, ARHGAP1, ARHGAP17, ARHGAP25, ARHGAP30, ARHGAP39, ARHGEF28, ARHGEF38, ARHGEF4, ARHGEF5, ARIH1, ARL13B, ARL15, ARL6IP1, ARMC2, ARMC8, ARMCX2, ARNT2, ARPC1A, ARRB2, ARSK, ARV1, ASB14, ASB16, ASB17, ASCC3, ASZ1, ATF6, ATG101, ATG12, ATOSA, ATOX1, ATP10D, ATP11A, ATP13A3, ATP13A5, ATP1A4, ATP23, ATP2B4, ATP2C1, ATP5MK, ATP5PB, ATP6V1C1, ATP6V1C2, ATP7A, ATP8B3, ATRAID, ATXN1L, ATXN2, ATXN7L3B, AXIN2, AZU1, B3GALNT1, B3GALNT2, B3GALT1, B3GALT6, B3GNT3, B4GALT7, BAALC, BABAM1, BAGE4, BAGE5, BANF2, BARHL1, BARHL2, BATF3, BAZ2B, BBOX1, BBS5, BCAT1, BCL10, BCL11A, BCL9, BDP1, BEX5, BICD2, BLCAP, BLK, BMX, BNC2, BNIP2, BNIP3, BOD1L1, BORCS6, BPIFB1, BPNT2, BPY2C, BRS3, BRWD1, BST1, BTBD10, BTBD8, BTG4, BTN2A1, BTN3A2, BTNL8, C10orf67, C11orf65, C11orf91, C12orf56, C15orf61, C15orf62, C19orf53, C1QL3, C1QTNF4, C1QTNF7, C1orf115, C1orf162, C1orf198, C1orf52, C20orf144, C20orf202, C22orf39, C2orf78, C2orf80, C3orf18, C3orf70, C7orf33, C9orf152, CA6, CABLES2, CABP4, CACNA2D3, CACNB1, CACNG1, CADM2, CADPS, CALCOCO1, CALHM1, CALHM4, CALM2, CAMK1D, CAPN11, CAPRIN1, CARF, CASK, CASTOR2, CAV3, CBARP, CBLC, CCAR2, CCDC102B, CCDC107, CCDC137, CCDC142, CCDC149, CCDC33, CCDC42, CCDC43, CCDC50, CCDC70, CCDC93, CCL11, CCL24, CCN1, CCNDBP1, CCNF, CCNH, CCT2, CCT3, CCT8, CD160, CD1E, CD300A, CD300LF, CD33, CD70, CD79A, CD79B, CD83, CDC42BPG, CDC42EP5, CDC42SE1, CDC7, CDH3, CDK15, CDK2AP1, CDK5R2, CDK8, CDKN2A, CDKN2C, CDR2, CDX1, CEACAM18, CEACAM21, CELF2, CELF5, CEMIP2, CEP126, CEP162, CEP170, CEP97, CERKL, CETN3, CFAP119, CFAP144, CFAP61, CFAP69, CFAP96, CFI, CFL1, CGA, CHCT1, CHD3, CHD6, CHD9, CHKA, CHMP1B, CHMP7, CHPF2, CHRNA10, CHRNA3, CHST10, CHST11, CHST7, CHTOP, CILK1, CIMIP2C, CIMIP6, CITED1, CKM, CKMT2, CLCA2, CLDN2, CLDN8, CLEC10A, CLEC2B, CLEC4A, CLEC4M, CLGN, CLHC1, CLIC3, CLNK, CLPB, CLPX, CLVS1, CMKLR2, CMTM1, CMTM4, CMYA5, CNKSR1, CNOT12, CNOT4, CNPPD1, CNTD1, CNTNAP4, COL10A1, COL28A1, COL3A1, COL4A1, COL4A4, COL5A2, COLEC12, COLQ, COMMD7, COPS2, COPS5, COX18, CPNE9, CPO, CPS1, CPSF3, CR2, CRB1, CREB3L4, CRISPLD1, CRLF1, CRTC1, CRYBA2, CRYGN, CRYGS, CSF2, CSNK1A1L, CSNK2A1, CSNK2A2, CSPG4, CSPP1, CSRNP1, CST2, CTNNA2, CTSD, CTSL, CTSO, CTSZ, CUL1, CUL7, CUTA, CWC27, CXCL5, CXCR6, CYB561D2, CYBB, CYBRD1, CYFIP2, CYLC1, CYP27A1, CYP2E1, CYP39A1, CYP3A4, CYP3A43, CYREN, CYTIP, D2HGDH, DAAM1, DAB2, DALRD3, DAW1, DBNDD2, DBNL, DBP, DCAF12L2, DCANP1, DCBLD1, DCHS2, DCPH1, DCUN1D5, DDI2, DDX23, DDX42, DDX59, DECR2, DEDD2, DEFB105B, DEFB121, DEFB123, DEFB129, DEFB131A, DEFB135, DEFB4B, DEGS2, DENND1A, DENND2D, DENND5B, DEPDC1B, DERA, DGKH, DGKQ, DHH, DHRS1, DHRS4, DHX32, DIP2B, DIP2C, DIS3L2, DKK3, DLX4, DMRTA2, DNAH1, DNAH11, DNAJA3, DNAJB4, DNAJB5, DNAJC8, DNASE1L2, DOC2B, DOCK2, DOCK3, DOCK9, DOK2, DOT1L, DPP4, DPP6, DPRX, DPYSL3, DSPP, DTWD1, DUS4L, DUSP1, DUSP16, DUSP7, DUSP9, DYM, DYNC1H1, DYNC2I2, DYNLL2, DYRK4, E2F6, E4F1, EAF2, ECE2, EDDM3A, EEPD1, EFCAB12, EGR3, EHD4, EIF2B1, EIF3K, EIF4A2, EIF5AL1, ELF4, ELK1, ELL3, ELMOD2, EMILIN2, ENDOD1, ENPP6, ENTPD2, ENTPD6, ENTREP3, EPB41, EPB41L4A, EPHA3, EPHA8, EPHX2, EQTN, ERBB2, ERCC1, ERCC5, ERLN, ERMP1, ERN1, ERRFI1, ETFBKMT, EVC2, EXOC6B, EXOSC1, EXTL3, EYA2, F10, F13B, F8A1, F8A2, FAF1, FAM111B, FAM13C, FAM180B, FAM187B, FAM216B, FAM241A, FAM43A, FANK1, FARS2, FASTKD1, FASTKD4, FBF1, FBRSL1, FBXO28, FBXO45, FBXO5, FCGR3B, FCN3, FDFT1, FDX1, FER1L6, FEV, FGF19, FGF2, FGF9, FGFRL1, FHL2, FKBP10, FKBP11, FKBP2, FKBP7, FLYWCH2, FMN1, FNDC1, FNDC8, FNTA, FOLR2, FOXC1, FOXD1, FOXD3, FOXF2, FOXI3, FOXJ3, FOXO1, FOXR2, FPR1, FPR2, FRMD4B, FRYL, FTCD, FTHL17, FUCA2, FUT1, FUT3, FUT7, FXN, FXYD4, FXYD7, FZR1, G6PC3, GAB1, GABRB1, GABRD, GAGE1, GAGE12C, GAGE12D, GAGE12E, GAGE12F, GAGE12G, GAGE12I, GAGE13, GAGE2B, GAGE2C, GAGE2D, GAGE2E, GALNT11, GALNT7, GALT, GAMT, GAPT, GAS7, GASK1A, GBP2, GBP3, GCDH, GCG, GCLM, GCSAML, GDE1, GDF2, GDI1, GFM2, GFOD1, GFRA1, GGH, GGN, GGTLC1, GH2, GINS2, GIT1, GJA1, GJA4, GJB5, GJB6, GJC2, GJD2, GLB1L, GLDC, GLG1, GLIPR1, GLIPR1L1, GLIS3, GLMN, GLP2R, GLT6D1, GNA13, GNAS, GNAT1, GNB4, GNRHR, GOLGA8A, GOLPH3, GOT1, GPATCH2L, GPATCH4, GPD2, GPHRB, GPR108, GPR137B, GPR21, GPR22, GPR26, GPR34, GPR85, GPR88, GPRIN1, GPRIN2, GRAP, GRB10, GRHL1, GRIA3, GRIPAP1, GRK2, GRM7, GRSF1, GSS, GSTA5, GSTM4, GSTZ1, GTF2E1, GTF2E2, GZF1, H1-2, H1-6, H2AC11, H2AZ2, H2BC21, H2BC26, H3-5, H3C1, H3C4, H3C7, H4C13, H4C3, H4C4, H4C6, H4C8, H6PD, HABP2, HAUS6, HDDC3, HDHD5, HDX, HEATR5A, HELZ, HERC2, HERC3, HERC4, HESX1, HEXD, HEY1, HEY2, HGD, HIGD1C, HIP1, HIP1R, HLA-DMA, HLA-G, HMCN1, HMGB2, HMX1, HNMT, HNRNPA2B1, HNRNPDL, HOOK2, HOOK3, HOXA1, HOXA3, HOXB13, HOXB3, HOXB7, HOXB9, HOXD10, HPSE, HS3ST5, HS6ST3, HSD11B1, HSD3B2, HSF2, HSF2BP, HSF4, HSPA8, HSPB3, HSPB8, HSPE1, HTR1F, HTR2C, HTR5A, HTR7, HYAL4, HYDIN, HYPK, IARS1, IBSP, IDH2, IDH3B, IDH3G, IFI35, IFIH1, IFRD2, IFT172, IFT20, IFT22, IFT25, IFT46, IFT52, IFT88, IGF1, IGFBP3, IGFBP4, IGFL2, IGIP, IKZF5, IL17F, IL17RC, IL19, IL1A, IL1R2, IL21R, IL22RA2, IL24, IL4I1, ING2, INIP, INMT, INPP5A, INTS1, INTS7, IP6K2, IPCEF1, IPO8, IPO9, IQCF6, IQCH, IRGM, ISCU, ISL2, ITCH, ITFG2, ITGA10, ITGAL, ITGB4, ITPK1, ITPRIP, JADE2, JKAMP, JMJD6, JMY, KANK1, KATNAL2, KCNAB1, KCNE1, KCNIP4, KCNJ11, KCNK18, KCNMA1, KCNMB4, KCNS3, KCNT2, KDM1A, KHDRBS2, KIAA0319L, KIAA0586, KIDINS220, KIF1C, KIF20A, KIF21B, KIF24, KIF2C, KIF3B, KIFC1, KLC1, KLHDC8A, KLHDC9, KLHL42, KLHL9, KLK5, KLK6, KLKB1, KLLN, KLRD1, KLRK1, KPLCE, KRABD3, KRT75, KRTAP12-2, KRTAP12-3, KRTAP19-1, KRTAP20-1, KRTAP27-1, KRTAP4-4, KRTAP5-9, KRTAP9-1, KYAT3, L3MBTL3, LACTBL1, LAMC3, LANCL2, LARP7, LCE3A, LCE3B, LCE3E, LDB1, LDB3, LDLRAD3, LDOC1, LENEP, LGALS14, LGALS9, LGALS9C, LGR5, LHX5, LILRA3, LILRB1, LILRB3, LILRB5, LIN28B, LINGO3, LINGO4, LIPT2, LMBR1, LMBRD1, LMNB2, LNPEP, LONRF2, LPCAT2, LPCAT3, LRIG1, LRIT3, LRP8, LRRC14, LRRC15, LRRC37B, LRRC3B, LRRC3C, LRRC4C, LRRC70, LRRC74A, LRRC75A, LRRC8C, LRRC9, LRRN3, LSM3, LSP1, LTA, LTK, LUZP2, LUZP4, LXN, LYPD5, LYPLA2, LYSMD2, LZTR1, MACC1, MACF1, MAN2B1, MANSC4, MAP1A, MAP3K11, MAP3K2, MAP3K9, MAPK10, MAPK14, MARK2, MAVS, MBOAT1, MCFD2, MDFI, MDK, ME1, ME3, MEAF6, MED23, MED31, MED9, MEIOB, METTL15, METTL22, METTL2B, MGA, MGLL, MGMT, MICAL3, MICOS10-NBL1, MICU2, MIEF1, MIEF2, MIER1, MIGA1, MINDY1, MKKS, MMAB, MMD2, MMP13, MMP20, MMP28, MOG, MOGS, MORC1, MORC4, MORF4L1, MORF4L2, MORN1, MOSPD3, MOV10L1, MPHOSPH6, MPP2, MPP4, MPZ, MPZL2, MRAP, MRAP2, MRC1, MRGPRG, MRGPRX2, MRGPRX4, MRM1, MRNIP, MRPL2, MRPL35, MRPL52, MRPS18C, MRPS27, MRTFA, MSANTD2, MSANTD4, MSRB1, MST1R, MSX2, MT4, MTCP1, MTHFSD, MTM1, MTSS1, MTSS2, MUSK, MUSTN1, MXD3, MYH1, MYH6, MYRFL, NAA16, NAGLU, NAIP, NANP, NAXE, NBPF4, NBPF6, NCAN, NCBP2L, NCLN, NDUFA13, NDUFS2, NDUFS3, NDUFS5, NEBL, NEK9, NEUROD1, NFIL3, NFIX, NFKB2, NHERF2, NHLH1, NIBAN3, NIF3L1, NIPSNAP3A, NIT1, NKIRAS1, NKPD1, NKX3-2, NLGN4Y, NMBR, NME5, NOM1, NOS2, NOTCH3, NOVA2, NPBWR1, NPM2, NPPB, NPR3, NPTX2, NPY, NR1D1, NR1H2, NR1I3, NR2C2AP, NRARP, NRP1, NRSN1, NSRP1, NSUN2, NSUN3, NSUN6, NT5E, NTAQ1, NTRK3, NUCLEOLIN, NUDT12, NUP62CL, NXNL2, OBSL1, ODF2, OGFOD1, OGFRL1, OIT3, OLAH, OMG, OMP, ONECUT1, ONECUT2, OPA1, OPLAH, OPTN, OR10G7, OR10G8, OR10G9, OR10H2, OR10J5, OR10K1, OR11G2, OR11H6, OR13F1, OR13H1, OR1E1, OR1I1, OR1J1, OR1L3, OR1M1, OR1N1, OR2A1, OR2A2, OR2A42, OR2AE1, OR2AG2, OR2G6, OR2H1, OR2L5, OR2S2, OR2T12, OR2W1, OR4A47, OR4K1, OR4K17, OR4L1, OR4N5, OR4Q3, OR4X2, OR51F2, OR51Q1, OR52M1, OR5AU1, OR5M1, OR5P2, OR6C68, OR6N2, OR6S1, OR6Y1, OR8B12, OR8B4, OR9A4, ORC1, OSBPL9, OSER1, OSGIN2, OTUD4, OTUD7B, OTX1, OVGP1, OXGR1, OXT, P2RX1, P2RY2, P2RY4, P2RY6, PACS2, PACSIN3, PAK1IP1, PAK4, PALM2AKAP2, PAPLN, PAQR9, PARD3B, PAX5, PAX7, PCDH12, PCDHA7, PCDHB11, PCDHB15, PCDHGA12, PCDHGA2, PCDHGA8, PCDHGB4, PCGF3, PCOLCE, PCYT2, PDAP1, PDCD10, PDE7B, PDE8A, PDGFRB, PDIK1L, PDRG1, PELI1, PEMT, PEX19, PEX26, PFKFB4, PFKM, PGAP2, PGPEP1, PHACTR2, PHEX, PHF19, PHF20L1, PHRF1, PHYHD1, PIANP, PIAS2, PIGO, PIGV, PIK3AP1, PIN1, PIP4K2C, PITPNC1, PKHD1L1, PKP2, PLA2G10, PLA2G2E, PLAAT1, PLB1, PLCB2, PLCG1, PLD2, PLEKHA1, PLEKHA7, PLEKHG7, PLK3, PLK5, PLN, PLPP2, PLPP5, PLPPR3, PLPPR4, PLXNA2, PLXNC1, PNMA1, PNMA2, PNMA6A, PNMA8A, PNMA8B, PNPLA4, POFUT2, POFUT3, POFUT4, POGLUT2, POGLUT3, POLR1E, POLR3K, POMC, POMGNT1, POMGNT2, POMZP3, PORCN, POSTN, POU2AF2, POU2AF3, POU2F3, POU5F1, PPAN, PPARD, PPARGC1A, PPHLN1, PPIG, PPIL2, PPM1A, PPM1B, PPM1M, PPP1R12A, PPP1R13B, PPP1R14B, PPP1R15A, PPP1R17, PPP1R7, PPP1R9B, PPP2R2A, PPP4R4, PPP6R3, PRAC1, PRAMEF13, PRAMEF2, PRDM7, PRELID2, PREP, PRKAA1, PRKACB, PRKAG2, PRKAR1B, PRKAR2A, PRKCB, PRKCH, PRM1, PRMT8, PROCR, PROK2, PROX2, PROZ, PRP4K, PRPF38A, PRR14L, PRR16, PRR19, PRRT4, PRSS1, PRSS12, PRSS27, PRSS48, PRSS54, PRTN3, PSG11, PSMD7, PSPH, PTCD2, PTCHD4, PTER, PTGDR, PTGDR2, PTGS1, PTH2, PTHLH, PTPMT1, PTPN21, PTPRD, PTPRH, PTRHD1, PTX3, PURA, PURB, PVR, PWWP3B, PXMP4, PYGO1, PYROXD1, QNG1, QPCT, R3HCC1, RAB11A, RAB11FIP1, RAB11FIP2, RAB22A, RAB27A, RAB3GAP2, RAB3IP, RAB40C, RAB6A, RAB6C, RABAC1, RAC3, RAD21L1, RALGAPA1, RALGPS2, RALY, RAMP2, RAMP3, RAP1A, RARB, RARG, RASL10B, RASSF6, RBL2, RBM18, RBPJ, RCAN3, RCE1, RD3, RDM1, REG1A, RELT, REXO1, RFC1, RFX6, RFX8, RGCC, RGMA, RGS21, RHBDD2, RHBDL3, RHCG, RHOXF2, RIDA, RIMOC1, RIOX2, RIT1, RMDN3, RMI1, RMP24, RNF144A, RNF150, RNF19A, RNF19B, RNF212B, RNF6, ROBO2, ROCK2, ROS1, RP1L1, RPL13, RPL22, RPL23A, RPL27, RPS21, RPS6KL1, RPS9, RPTN, RSAD2, RSF1, RSPH1, RSPH4A, RSRP1, RTL6, RUFY2, RUNDC3A, RUSF1, RXFP1, RXFP2, RXFP3, S100A1, S100A7, S100G, SACK1F, SAFB, SAFB2, SALL3, SAMD13, SAMD9, SAP25, SAPCD1, SASH3, SAT1, SCAMP2, SCARA3, SCARB2, SCCPDH, SCLT1, SCLY, SCML2, SCN10A, SCN4A, SCNM1, SCT, SCYL2, SDC1, SEC22A, SEC31B, SEL1L2, SEMA3G, SEMA4C, SERINC3, SERPINA10, SERPINF1, SETD1A, SETD3, SEZ6L, SFI1, SFMBT2, SFXN4, SGCB, SGK3, SH2D1B, SH3PXD2B, SHC2, SHH, SHISAL1, SHROOM1, SIGLEC5, SIGLEC7, SIM2, SIRPA, SIRPB2, SIRT5, SIX6, SKA2, SLC13A5, SLC16A1, SLC17A2, SLC17A3, SLC17A6, SLC18A1, SLC18A3, SLC24A3, SLC25A36, SLC25A38, SLC2A4, SLC2A6, SLC30A5, SLC30A6, SLC35D1, SLC35F5, SLC35G1, SLC38A4, SLC38A9, SLC39A11, SLC39A5, SLC39A7, SLC46A1, SLC46A3, SLC47A1, SLC5A3, SLC68A1, SLC6A6, SLC7A1, SLC8B1, SLC9B2, SLC9D1, SLCO5A1, SLFN12L, SLITRK2, SLN, SLPI, SLTM, SMAD2, SMARCAD1, SMARCB1, SMG1, SMG7, SMIM13, SMPX, SNAI2, SNRK, SNRNP25, SNX13, SNX14, SNX24, SOAT2, SOCS7, SORCS3, SORT1, SOST, SOX12, SP110, SP9, SPANXD, SPATA3, SPATA6, SPATA6L, SPATS1, SPATS2L, SPDYE2, SPDYE2B, SPDYE6, SPESP1, SPIN2B, SPINK14, SPINK8, SPMAP2, SPMIP9, SPPL2C, SPRED2, SPRR2D, SPRYD7, SPZ1, SREK1IP1, SRF, SRP72, SRP9, SRRD, SRSF9, SRXN1, SSBP1, SSH3, SSTR5, SSX5, ST6GAL1, ST6GALNAC2, STAB1, STAC, STARD10, STARD5, STARD9, STEAP4, STIM1, STK32B, STKLD1, STOML3, STRADA, STX11, STX17, STX19, STXBP3, SUFU, SUGP1, SULT1B1, SULT1E1, SUMO1, SUMO4, SVBP, SYBU, SYN1, SYN3, SYNDIG1, SYNPO2, SYT10, SYT9, TACC1, TADA3, TAF4B, TAL1, TAOK2, TAOK3, TAP1, TARP, TAS1R1, TAS2R39, TAS2R43, TAS2R46, TASP1, TBC1D10A, TBC1D13, TBC1D19, TBC1D5, TBCE, TBL1XR1, TBX18, TCF4, TCF7, TCF7L1, TCIM, TCOF1, TCTN2, TDRD1, TDRD12, TDRD3, TDRD5, TDRD7, TEAD2, TEAD4, TENM1, TEP1, TERF2IP, TES, TESK2, TEX2, TEX261, TF, TFEC, TFF2, TGIF2LX, THAP6, THOP1, TIAM1, TIGD3, TIMM8B, TIMMDC1, TJAP1, TJP2, TK2, TKTL2, TLK1, TLL1, TLR3, TM4SF20, TM6SF1, TMC3, TMCC3, TMED3, TMED6, TMEM107, TMEM120B, TMEM132B, TMEM132D, TMEM14B, TMEM169, TMEM174, TMEM176B, TMEM179, TMEM205, TMEM213, TMEM214, TMEM218, TMEM220, TMEM25, TMEM252, TMEM259, TMEM266, TMEM35B, TMEM41A, TMEM45B, TMEM69, TMEM82, TMEM87A, TMOD3, TMPO, TMPPE, TMPRSS11A, TMPRSS11D, TMPRSS13, TMPRSS5, TMSB4X, TMTC1, TMTC4, TMX4, TNFAIP3, TNFAIP8L2-SCNM1, TNFRSF11B, TNFRSF13C, TNFSF10, TNFSF15, TNFSF8, TNN, TNNT2, TNR, TOGARAM1, TOMM5, TOP1, TOPORS, TOR4A, TOX3, TP53BP2, TP53I3, TP63, TP73, TPCN1, TPCN2, TPH1, TPM3, TPO, TPST1, TRA2A, TRABD2A, TRAP1, TRAPPC10, TRHDE, TRHR, TRIM25, TRIM39-RPP21, TRIM55, TRIM58, TRIM59, TRIM60, TRIM61, TRIM72, TRIM8, TRMO, TRMT13, TRPM1, TRPM4, TRPM6, TSBP1, TSC22D1, TSLIG3A, TSPAN19, TSPAN3, TSPAN32, TSPAN6, TSPO2, TTC19, TTC22, TTC9C, TTI2, TUBGCP5, TXNDC17, TYW2, UBA5, UBE2E1, UBE2E3, UBE2Z, UBQLN3, UFSP2, UGP2, UGT1A10, UGT2A1, UGT3A1, UHRF2, ULK2, UNC45B, UNC93A, UNKL, UPB1, UPK3BL1, UPP1, UQCC6, USP27X, USP32, USP49, USP51, UTP11, UTP14C, UTP3, UTS2B, UTY, UVRAG, VAV1, VCAN, VCX2, VILL, VIRMA, VPREB1, VPS13C, VPS26A, VPS26C, VPS37C, VPS54, VSIG10, VSTM2B, VSTM4, VSX2, VTI1B, VTN, VWA7, WDFY1, WDR17, WDR33, WDR49, WDR70, WEE2, WFDC11, WFDC13, WFDC2, WFS1, WIF1, WNK4, WNT2, WNT2B, WNT5A, WNT7B, WWC2, WWP1, XAGE2, XIRP1, XPC, XPO6, XYLT1, YIPF2, YIPF4, YWHAB, YWHAG, ZBED11, ZBTB37, ZBTB43, ZBTB6, ZBTB8A, ZC2HC1C, ZC3H12D, ZC3H6, ZCCHC13, ZDHHC15, ZDHHC4, ZDHHC9, ZFAND1, ZFHX2, ZFP3, ZFP62, ZFY, ZFYVE19, ZG16, ZKSCAN7, ZKSCAN8, ZMYM3, ZMYND8, ZNF100, ZNF121, ZNF142, ZNF154, ZNF213, ZNF215, ZNF226, ZNF234, ZNF251, ZNF264, ZNF28, ZNF280A, ZNF30, ZNF32, ZNF326, ZNF350, ZNF398, ZNF416, ZNF426, ZNF430, ZNF432, ZNF439, ZNF441, ZNF444, ZNF446, ZNF45, ZNF486, ZNF491, ZNF532, ZNF551, ZNF552, ZNF556, ZNF558, ZNF560, ZNF561, ZNF594, ZNF616, ZNF641, ZNF649, ZNF654, ZNF655, ZNF660, ZNF671, ZNF683, ZNF695, ZNF709, ZNF711, ZNF721, ZNF738, ZNF749, ZNF80, ZNF804A, ZNF836, ZNF844, ZNF852, ZNF865, ZNF93, ZSCAN16, ZSCAN30, ZUP1
